Paper: PMC12639537
Gene lists read by software from the paper's tables and supplementary files (Rummagene). Names were converted to human gene symbols, whatever the organism studied; row order is not kept.

Column: FSB2-39-e71254-s004.docx-0-Genes_in_200kb_region_up_and_downstream_of_top_position
Genes (71): TMEM132A, NUDT19, RABGGTA, PDCD5, CBLN3, IPO4, GZMB, LRGUK, NFATC4, SCUBE2, PRIM2, CMA1, NYNRIN, MS4A8, GZMH, LYRM9, SLC15A3, PRPF19, TINF2, ZP1, SDR39U1, LTB4R2, CD6, GMPR2, LGALS9, TMEM14B, BAG2, MAGOH, NOS2, SLC1A7, DENND2B, CZIB, NEDD8, CD5, TDRD12, DMRTB1, RIPK3, PTGDR2, NOP9, MS4A10, RGS9BP, DYM, CPT2, DPY19L3, MITF, PGA4, ADCY4, LTB4R, CIDEB, LRP8, RPL17, GLIS1, LIPG, RAB23, NRIP3, CTSG, ZNF451, KHNYN, PGA3, AKIP1, KSR1, VPS37C, TGM1, ANKRD27, DENND5A, C11orf16, MS4A15, TMEM109, EXOC4, DHRS1, ZNF507
